Paper: PMC10658811
Source: Rummagene, which extracts columns of genes from supplementary tables. Genes are given as human symbols even where the study used another organism, and not in the table's order.

Column: dmso-16-3669.nxml--Genetic_Variants
Caption: development of diseases and their complications, response to diet, lifestyle, and use of drugs (**Table 1**)  Main Genetic Variants Influencing Glycaemic ResponseSLC22A1SLC22A2SLC47A1SLC47A2ABCC8CYP2C9TCF7L2SLCO1B1CYP2C8PPARγPTPRDCTRB1/2CNR1 ASORCS1SLC5A2UGT1A9*3 alleleUGT2B4*2 allele
Genes (12): ABCC8, CYP2C8, CYP2C9, PTPRD, SLC22A1, SLC22A2, SLC47A1, SLC47A2, SLC5A2, SLCO1B1, SORCS1, TCF7L2
